Gene lists read by software from the paper's tables and supplementary files (Rummagene). Names were converted to human gene symbols, whatever the organism studied; row order is not kept.

Genes (8): HOXA9, SFRP1, HIC1, SOX1, RASSF1, COL2A1, DAPK1, SPARC
Column: DataSheet1.docx-0-HUGO_Gene_Nomen-clature
Caption: Click here for additional data file

Genes (7): RASSF1, HOXA9, HIC1, SFRP1, SOX1, SPARC, DAPK1
Column: fmolb-08-719056.nxml--Marker

Paper: PMC8581490
